Paper: PMC13702155
Source: Rummagene, which extracts columns of genes from supplementary tables. Genes are given as human symbols even where the study used another organism, and not in the table's order.

Column: v1.xml-Table_2-Functions
Genes (11): ATP5PF F7 F9 PIPOX F12 F5 F10 F2 F3 F8 F11
